Paper: PMC8261504 (part 56 of 183)
Source: Rummagene, which extracts columns of genes from supplementary tables. Genes are given as human symbols even where the study used another organism, and not in the table's order.

Column: ADVS-8-2101458-s013.xlsx-S_Table_8_3_GSE21032-Unnamed_124
Caption: Supporting Table 8.3  Click here for additional data file
Genes (726): AATF, ABCC1, ACAD9, ACADM, ACSL3, ACSM3, ACTN1, ACTN2, ACYP1, ADCY7, ADD2, ADSS1, AGPAT5, AK1, AKR7A2, AKT2, ALDH6A1, ALX1, AMFR, AMOTL2, ANAPC2, ANGEL2, ANGPTL7, ANXA1, ANXA8L1, AP1S2, AQP6, AQP8, ARHGEF6, ARID5A, ARMC6, ASF1B, ASPM, ASRGL1, ATF3, ATF4, ATP1A1, ATP1A2, ATP5F1C, ATP5MC2, ATP6V0B, ATP6V0D2, AVPR1A, AZGP1, BCHE, BCL2, BEX4, BHMT, BIRC5, BLM, BMP1, BOP1, BTLA, BTN3A3, BUB3, BZW1, C1orf115, C1orf87, C2CD3, CALCR, CALM3, CALU, CAMK4, CANT1, CASK, CASP2, CASP8, CAT, CBS, CCDC85B, CCNE2, CCNF, CCNT1, CCS, CCT2, CD180, CD1A, CD52, CD55, CD58, CD70, CD8B, CDCA4, CDCP1, CEBPD, CENPA, CENPL, CENPQ, CEP104, CEP15, CERK, CETN2, CETN3, CFAP410, CGAS, CH25H, CHST8, CKAP2, CLCN5, CLIP4, CLTC, CNMD, CNNM3, CNOT6, CNOT8, CNTNAP2, CNTNAP4, COL14A1, COL8A2, COLEC12, COX6A1, COX6B1, COX7B, COX8A, CPM, CPNE8, CPSF6, CPZ, CRABP1, CRELD1, CRTC3, CRYAB, CSF2, CSNK1E, CSTF2, CTBS, CTHRC1, CTNNA1, CTNNAL1, CTSB, CTSC, CTSV, CTTN, CX3CL1, CXCR3, CXCR6, CXXC4, CYB5R2, CYBB, CYC1, CYCS, DBI, DCAF6, DCAF7, DDHD1, DDX43, DDX60, DESI1, DHFR, DHRS3, DIAPH2, DLX2, DNA2, DNAJA2, DNAJC19, DNM1L, DUSP16, DYNLT3, E2F5, ECI1, EEF1AKMT1, EFNB3, EGR1, EHF, EIF4E1B, ELANE, EMC1, EML1, EMP1, ENGASE, ENO1, ENTPD1, EOMES, EPAS1, EPB41, EPB41L2, EPHA7, EPS8, ERBB3, ERI3, ETS2, ETV1, EXO1, EXOC4, EXTL3, FABP5, FAM234A, FARS2, FBLN5, FBXO4, FCGR1A, FCGR2A, FCN1, FCRL4, FERMT2, FERRY3, FEV, FGF21, FGF22, FGFR1, FGFR3, FGFR4, FKBP7, FLYWCH1, FOXL1, FRMPD4, FSCN1, FTH1, FUCA1, FUT7, FZD5, FZD7, G6PC3, GABRG3, GAL, GAPDH, GATA2, GDAP1, GHR, GINS1, GLIPR1, GLIPR1L2, GLMP, GLRX2, GMFB, GNA12, GNA14, GNA15, GNAO1, GNB1, GNG2, GPA33, GPAM, GPR160, GPS1, GRP, GSAP, GSKIP, GSN, GSPT1, GSTM3, GUCY2D, GUK1, H2AC7, H2AX, H2AZ1, H2BC21, H3C4, HBA2, HCFC1R1, HEATR5A, HEBP1, HELZ2, HERC6, HES3, HINFP, HLA-B, HLA-E, HMGB3, HMGN1, HNRNPA3, HNRNPDL, HR, HRK, HSD17B14, HSD17B4, HSPA8, HTATIP2, HYCC1, ICAM1, IFI27, IFI30, IFITM3, IFNA17, IFNAR1, IFNG, IFT172, IGF1R, IGFBP7, IGFLR1, IGSF8, IKBKG, IL10, IL12A, IL18, IL1A, IL1B, IL1R1, IL21, ILF3, IMPA1, IMPA2, IMPDH1, INHBA, INHBC, IPO13, IRF1, IRF7, ITIH1, ITK, IVL, JMJD1C, KBTBD2, KBTBD4, KCNA1, KCNK1, KIF1B, KIF2C, KIFAP3, KIFC1, KLF1, KLF2, KLF5, KLHDC7A, KLHL35, KRT6C, KSR1, LACC1, LAMA1, LAPTM4A, LARGE1, LAT2, LDLRAD4, LEPR, LEPROT, LEPROTL1, LETM1, LGALS3BP, LGALS9, LIF, LIPA, LMAN1, LOX, LPAR3, LPIN1, LRRC17, LTBP4, LTF, LY6E, LY86, LYN, LYRM1, MACF1, MAD2L1, MAL2, MAOA, MARCKS, MCM10, MCM7, ME1, MEX3B, MFAP1, MFAP3L, MGAT2, MGP, MIA2, MID1, MLLT11, MMP11, MN1, MORF4L2, MPHOSPH6, MPHOSPH8, MPHOSPH9, MPP1, MRAP, MRPL3, MRPL38, MRPL42, MRPS28, MSANTD3, MSRB1, MST1, MT1H, MTCH2, MTDH, MUC5AC, MXD1, MXRA5, MYBBP1A, MYBL2, MYL6, MYO5A, MYPN, MZT1, NAMPT, NDRG1, NDUFS8, NDUFV1, NDUFV2, NECTIN4, NEDD9, NEIL3, NEMP1, NFE2L3, NFIX, NGEF, NIPA1, NKTR, NKX2-5, NOD1, NOL8, NOP2, NOP56, NPAS2, NPEPPS, NPPC, NR2C2, NRBF2, NRF1, NRP1, NSDHL, NTHL1, NUAK1, NUAK2, NUDCD2, NUDT1, NUDT21, NUDT4, NUF2, NUMA1, NUP153, NUP155, NUP160, NUP37, OBI1, OCA2, OMP, OPRL1, OR5K1, ORAI1, ORAI2, ORC1, OTUD7B, P2RY1, PAIP2, PALLD, PANK3, PAPSS2, PARP1, PCDH9, PCDHGA9, PCK2, PCLAF, PCM1, PCNA, PDIA5, PDZK1IP1, PDZRN3, PEA15, PECAM1, PEG10, PEPD, PER2, PGF, PHIP, PIK3C3, PIK3R2, PIK3R3, PIM1, PIP5K1C, PKN2, PLA2G4A, PLA2G6, PLBD1, PLD1, PLPP3, PM20D2, PNPLA2, POGK, POLG2, POLR3G, POPDC1, POR, POU2F2, POU4F1, PPP1R13L, PPP1R3D, PPP2CA, PPP2R1A, PPP2R5C, PPT2, PRKAB2, PRMT1, PRNP, PROC, PRR11, PRTN3, PSMA2, PSMB1, PSMB2, PSMB3, PSMD13, PSMD2, PSMD4, PSMD5, PSME1, PSME3IP1, PTGDS, PTGER3, PTGER4, PTHLH, PTN, PTPN12, PTPN6, PTTG1, PXDN, PYGM, RAB15, RAB18, RAB43, RAB5A, RACGAP1, RAMP1, RAP2A, RBBP4, RBM10, RBM20, RBM3, RBM34, RBM38, RBMS1, RCHY1, RCVRN, RDH13, REC8, RERG, RFTN1, RGL1, RHOA, RHOB, RHOH, RIPK1, RIPK2, RNF114, RNF139, RNF144B, RNF145, RNF19A, RNF215, RPS15A, RPS17, RPS6KA3, RPS6KA6, RRAS, RRM2B, RRP15, RSKR, RSL1D1, RWDD3, RXRA, S100P, SAMHD1, SCARB2, SCGB2A1, SDC3, SDF2L1, SEC11C, SEC62, SEL1L, SEPHS1, SERPINF1, SFPQ, SGK1, SGO1, SGPL1, SHC1, SIRPA, SIRT1, SLC16A1, SLC16A3, SLC25A19, SLC25A39, SLC26A2, SLC27A5, SLC2A3, SLC33A1, SLC35A3, SLC35D3, SLC38A3, SLC39A3, SLC39A8, SLC3A2, SLC44A2, SLC4A7, SLC50A1, SLC5A2, SLTM, SMAD6, SMARCA5, SMC3, SMOX, SMURF2, SNAI1, SNAI2, SNAP23, SNRPA1, SNRPB2, SNRPC, SNRPG, SNX18, SNX5, SOCS2, SOD2, SOHLH2, SOX9, SPAG4, SPAG5, SPAM1, SPARC, SPHK1, SRM, SRSF5, SSBP4, STAP1, STAT5B, STAT6, STK17A, STMN3, STOML1, STON1, STON2, SULT1C2, SULT1E1, SUOX, SUV39H1, SWAP70, SYK, SYNE4, SYNGR1, TAAR8, TACC1, TACC2, TACC3, TACSTD2, TAF15, TAF1B, TANGO2, TASP1, TCAP, TCEAL2, TCEAL8, TCTA, TENT5A, TFAM, TFDP1, THOC2, THUMPD3, TIMELESS, TIMP2, TMED7, TMEM109, TMEM167A, TMEM178A, TMEM245, TMEM248, TMEM45A, TMEM50A, TMPRSS2, TMSB4X, TNFRSF10A, TOP2A, TPM3, TPX2, TRAPPC1, TRIM15, TRIP10, TRMT1L, TSC22D3, TSPAN18, TSPAN7, TSPAN9, TTLL11, TTLL6, TTLL7, TTPAL, TUBA8, UBA52, UBE2H, UBE2QL1, UCHL5, UCP2, UGT2B17, ULBP2, UNC13A, UNC5CL, UPF3B, UQCRFS1, USE1, USP16, USP18, USP46, USPL1, UTP18, VCAM1, VNN1, VPS13A, VPS26C, VPS37B, VSNL1, VWF, WASHC5, WDR70, WFS1, WLS, WNT7A, XBP1, XPO1, XPO4, XRCC6, XYLT1, YAE1, YPEL2, YTHDC2, ZBTB4, ZC2HC1A, ZFP36L2, ZFR2, ZNF217, ZNF521, ZNF593, ZNF606, ZNF667, ZNF672, ZNF688, ZNF784

Column: ADVS-8-2101458-s013.xlsx-S_Table_8_3_GSE21032-Unnamed_125
Caption: Supporting Table 8.3  Click here for additional data file
Genes (724): ABCB9, ABCD3, ACER3, ACP2, ACSL1, ACSS2, ACTL6A, ACTR2, ADA, ADAP1, ADCYAP1, ADGRA2, AFF1, AGR2, AGXT, AIMP2, AKAP12, AKAP5, AKT1, ALS2CL, ANGPT1, ANKRD13A, ANKRD2, ANXA3, ANXA9, AP1M1, APEX1, APLP1, APLP2, ARF4, ARHGAP18, ARHGAP5, ARL14, ARMC1, ARNT, ASPH, ATF3, ATF4, ATF5, ATM, ATP1B3, ATP2B2, ATP5F1B, ATP5MC3, ATP5PO, ATP8A1, AVPR1B, AXL, BAD, BBS4, BCL2A1, BECN1, BEST1, BEX4, BID, BLTP3A, BMAL2, BTBD3, BUD23, C11orf58, C4BPA, C5orf22, CADPS2, CALB1, CAMK2N1, CAMK4, CANT1, CASP9, CAST, CBX5, CCDC38, CCDC85B, CCDC93, CCL2, CCL4, CCNA1, CCNT2, CCR5, CD14, CD1E, CD22, CD47, CD79B, CDC42EP2, CDCA7, CDH3, CDK2AP2, CDKAL1, CDR2L, CEACAM1, CEACAM8, CELF2, CENPA, CENPF, CENPI, CEP55, CEP76, CERK, CFD, CFP, CHIC2, CHN2, CHST15, CIC, CISH, CLCN4, CLDN3, CLEC1A, CLEC3B, CMPK1, CNP, CNTNAP2, COBLL1, COG5, COL20A1, COL5A2, COL6A3, COL7A1, COPS5, COPS8, COX5A, CPSF7, CPT1B, CRHR1, CRIP1, CRISP3, CRLS1, CRY1, CSNK1A1, CSNK2A1, CST3, CST6, CTPS1, CTSB, CTSH, CX3CL1, CXCL1, CXCL2, CYBB, CYP4F3, CYSLTR1, CYSRT1, CYTH3, DACH1, DDIAS, DDIT4, DDX17, DEFB103A, DENND2C, DESI2, DGKI, DHCR24, DHRS7, DHX15, DIPK1A, DIS3L, DIXDC1, DLX2, DMAP1, DNAJC10, DNALI1, DNER, DNM1L, DNMT1, DOK1, DOK2, DSCAM, DTX3, DTYMK, DUSP2, DUSP4, ECT2, EDN1, EDN3, EIF2S3, ELOVL1, EMC10, ENAH, ENG, EPB41, EPHA3, EPS15, EPYC, ESPL1, ETV6, EVI2A, EXOSC5, EXT2, F12, FAM110C, FAM216A, FAM217A, FAM3C, FANCL, FBP2, FBXO28, FDPS, FDXR, FEM1C, FFAR2, FGD4, FGF13, FGF23, FHL2, FICD, FIGNL1, FKBP6, FLRT3, FNBP4, FUT8, FUT9, FYB1, GABRR1, GAL, GALNT8, GATA2, GATAD2A, GCFC2, GDNF, GIPR, GLI2, GNA15, GNAQ, GNB2, GNG8, GOSR2, GOT1, GOT2, GPRIN1, GRHL3, GRHPR, GRPR, GSK3B, GSTA3, GSTZ1, GTSE1, H2AZ1, H2BC13, H3C3, H4C2, H4C3, HAS2, HBA2, HDAC1, HLA-DMA, HM13, HMGA1, HMOX1, HPGDS, HPS4, HRAS, HSD17B7, HSF5, HSP90AA1, HSPA1A, HSPB1, HYPK, ICE2, ICOS, IFI35, IFITM1, IFITM10, IFNAR1, IFT81, IGFBP7, IK, IKBKE, IKBKG, IL10RA, IL10RB, IL18, IL18RAP, IL1A, IL20RB, ILF2, IMPDH2, INPPL1, INSIG2, IQGAP3, IRF2BP2, IRS1, ISG20, ITGA2, ITGAX, ITIH2, JAG1, JCHAIN, JPT1, KAT5, KCND2, KCNK18, KCNK5, KCNMA1, KIF14, KIF20A, KIF2A, KIF4B, KLF13, KLF6, KRT19, KRT8, KTN1, LAMA4, LAMC1, LAMP3, LAPTM5, LGALS4, LGR6, LHX9, LIAS, LIG1, LMO7, LPAR1, LPCAT4, LPGAT1, LRP1, LRP10, LRRC47, LRRC58, LTA, LTB, LY75, LYAR, LYSET, LYVE1, LYZL6, MACIR, MAD2L1, MAFF, MAL, MAP2K1, MAP7D3, MAPKAPK3, MAPRE3, MAST1, MAST4, MBD1, MCAM, MDFI, ME2, MEAK7, METTL13, MGARP, MGLL, MGP, MICAL1, MICALL1, MLLT3, MMP14, MMUT, MN1, MOV10, MR1, MRC1, MRPL23, MS4A1, MSH5, MT1A, MT1E, MTDH, MTMR12, MUC5B, MYC, MYLK, MYNN, MYO10, MYOZ3, NAALADL2, NAPA, NAPRT, NARS1, NAT1, NBPF15, NCAN, NCAPH, NCF2, NDUFA1, NDUFB3, NDUFB6, NDUFC1, NDUFS6, NEBL, NEDD4L, NEGR1, NEMF, NEMP1, NES, NEURL3, NEXMIF, NFE2, NFIX, NFKBIZ, NGF, NKX2-1, NLRC5, NME1, NOC4L, NOP58, NPDC1, NPL, NPY, NRG4, NUCB2, NUP107, NUP35, NVL, OAF, ODC1, OLR1, OR10J1, OR5H6, ORC2, ORC6, OSBPL10, OSBPL1A, OSGEPL1, OVOL2, OXNAD1, P2RY2, PA2G4, PAFAH1B3, PAK6, PAM, PAQR3, PARP10, PBK, PCBP4, PCNA, PCYT2, PDE8B, PDGFRB, PDIA6, PDXK, PEBP1, PECAM1, PEPD, PFKFB4, PFKL, PGAM1, PGF, PGM1, PHF13, PHF5A, PHGDH, PHLDA2, PIK3C3, PIK3R1, PIR, PISD, PITHD1, PITPNC1, PKM, PKN1, PKNOX1, PLA2G12A, PLA2G15, PLAU, PLCB2, PLCG2, PLD1, PLEC, PLGRKT, PLOD2, PLPBP, PLPP3, PMEL, PML, PMVK, PNN, PODXL, POGLUT2, POLA1, POLD1, POLE4, POLG, POLR1B, POT1, POU2AF1, PPFIA2, PPIF, PPM1B, PPP2R1B, PPP2R5C, PRADC1, PRKAR2B, PRMT2, PROCR, PROS1, PROSER2, PRPS2, PRPSAP2, PRSS16, PSMA3, PSMB10, PSMB2, PSMD12, PSMD3, PSMD5, PSMD7, PSME1, PSME2, PSMF1, PTGS1, PTP4A1, PTPN4, PTX3, PVR, QKI, QPCTL, RAB20, RAB25, RAB4B, RAD21, RANBP2, RARB, RASGRP3, RBFA, RBM25, RBM47, RBPJ, REG1B, RELB, RFC3, RFC5, RFTN1, RGS19, RHEB, RHOB, RHOG, RNASET2, RNF128, RNF130, RNF14, RNF19B, ROS1, RPA2, RPL4, RPS16, RPS18, RPS23, RPS27, RPS27L, RPS5, RRAS, RRM2, RRN3, RUNX1, RUNX1T1, S1PR3, SC5D, SCAMP5, SCML1, SCNN1B, SDC1, SDF4, SEC24A, SEC61G, SEMA5A, SERF2, SERPINA3, SERPINB2, SERPINE2, SGSM3, SH3BGR, SH3RF3, SIK1, SIN3B, SIRAL2, SLC11A1, SLC14A2, SLC25A37, SLC26A3, SLC29A2, SLC38A2, SLC39A10, SLC43A1, SLC44A1, SLC51B, SLC6A11, SLC6A14, SLC6A6, SLC6A8, SLC9A1, SLCO3A1, SLCO4A1, SLURP1, SMAD3, SNRK, SNRNP70, SNRPD2, SOBP, SOD2, SORL1, SOS1, SPEN, SPINT1, SPOCK1, SPTAN1, SREK1, SRL, SRR, SRSF11, SRSF3, SSB, SSRP1, STAG1, STARD3, STAT1, STAT3, STC1, STEAP1, STK11, STK16, STS, STXBP2, SULT1A2, SUMO2, SUPT7L, SV2C, SYBU, SYTL4, TAF1A, TAL1, TARS1, TBCA, TBCD, TBXA2R, TBXAS1, TCERG1, TCF3, TCF7L2, TCTA, TECR, TENT4B, TFDP3, TFPI, TGFBR2, TGFBR3, TGFBRAP1, TGM2, TICAM2, TIMM23, TIMP1, TIPE3, TJP1, TJP2, TKT, TLCD3A, TLE1, TLE3, TM9SF1, TMA16, TMBIM6, TMEM192, TMEM259, TMEM35A, TMEM45A, TMEM50B, TMEM65, TMPRSS4, TMT1A, TNFRSF10C, TNFRSF14, TNFRSF17, TNFRSF21, TPM4, TPST1, TRAM1, TRAT1, TREX1, TRIM32, TRIM59, TRIP11, TRPC4AP, TRPM8, TSC22D1, TTBK2, TUBA3C, TUBA8, TUBB3, TYMS, UBA1, UBALD1, UBE2E2, UGT2B4, UHMK1, UNG, UQCRH, USP12, VAMP3, VAPB, VASN, VIM, VNN1, VPS28, VPS9D1, VWA5A, WARS1, WEE1, XBP1, XDH, XRCC1, YME1L1, ZBED11, ZBTB33, ZBTB43, ZC3H7B, ZDHHC16, ZDHHC2, ZDHHC21, ZFAND6, ZFYVE9, ZMYND19, ZNF174, ZNF217, ZNF367, ZNF467, ZNF552, ZNF646, ZNF662, ZNF671, ZNF711, ZNHIT3, ZXDC

Column: ADVS-8-2101458-s013.xlsx-S_Table_8_3_GSE21032-Unnamed_126
Caption: Supporting Table 8.3  Click here for additional data file
Genes (726): ABL1, ABLIM1, ACACA, ACADVL, ACO2, ACSF2, ACSS1, ACTN4, ADAM29, ADCY3, ADGRF4, ADM, ADORA2B, AEBP1, AFAP1L2, AGFG1, AHNAK, AKAP5, AKAP7, AKT1S1, ALDH6A1, ALG10, AMH, ANAPC1, ANAPC4, ANGPT1, ANKRD17, ANKRD37, ANXA7, AOX1, AP1G2, AP1S2, AP3M2, AP3S1, APBB2, APLP2, AQP3, AQP4, ARAP3, ARCN1, ARFGAP3, ARHGAP25, ARHGAP4, ARHGEF40, ARL2, ARL6IP1, ART1, ASF1A, ASH2L, ASPH, ATF3, ATP1A1, ATP2B4, ATP4B, ATP5F1C, ATP6V0D1, ATP6V1B2, AUTS2, AXL, BAMBI, BAX, BBLN, BBX, BCL11A, BCL11B, BCL2L2, BEND7, BHLHE40, BICD1, BID, BLM, BMP8B, BNIP3, BPHL, BSCL2, BTBD7, BTRC, BUB1, C11orf21, C1QB, C20orf204, C3orf18, C5AR1, CA9, CABIN1, CABP2, CACNA1I, CACNG2, CAMK2D, CAMKK2, CAPRIN2, CASP6, CASP9, CBL, CCDC6, CCDC62, CCDC93, CCER1, CCK, CCL22, CCL7, CCN1, CCNE1, CCNE2, CCNG2, CCNH, CCNL1, CCSAP, CCZ1, CD151, CD1E, CD24, CD3D, CDC20, CDC27, CDC42BPA, CDC42EP1, CDC42EP3, CDCA7, CDH19, CDK1, CDK2, CDKN3, CDT1, CELA2A, CELF2, CEP68, CEP70, CEP78, CES3, CFI, CGREF1, CHAF1A, CHRNA3, CHRNA9, CISD3, CKMT1B, CLCN6, CLDN11, CLDN8, CLEC7A, CMPK2, CNGB1, CNOT6L, CNTNAP3B, COBLL1, COL1A1, COL27A1, COL4A1, COL5A2, COMMD3, COMT, COPG2, CPSF2, CPT1B, CR2, CRABP1, CRCP, CRIPT, CRP, CRYAB, CRYGA, CSE1L, CSNK1A1, CTDP1, CTH, CTNNBIP1, CTSB, CTTN, CUEDC2, CXCL9, CYB5A, CYTIP, DAB2, DAXX, DAZAP2, DBN1, DCAF12, DCK, DCTD, DCTN1, DDB2, DDR1, DDX39A, DENND11, DENND4C, DERL1, DESI2, DGKD, DIAPH1, DNAH8, DNAJB13, DNAJC9, DNPH1, DOP1B, DPY19L4, DRG1, DSCC1, DSG2, DST, DTL, DTX4, DUS2, DUSP14, E2F1, E2F5, E2F8, EDARADD, EGLN1, EIF5A2, ELAVL4, ELL, EMC9, EML4, EPB42, EPC1, EPHA2, EPN3, EPS8, ERCC6L2, ESPL1, ESRP2, ETHE1, ETNK1, EVA1A, EVPL, EXT1, FADS2, FAM131B, FAM185A, FARSA, FAXDC2, FBXO33, FCER2, FCGR2A, FDX1, FFAR2, FFAR4, FGB, FGD6, FGF22, FGF3, FGF6, FGFR2, FGG, FMN2, FOLR3, FOXO1, FOXS1, FRG1, FRZB, FTL, FZD9, G2E3, GAA, GABRR2, GAL3ST1, GAS7, GCH1, GCN1, GCNT1, GDF3, GGT1, GJB5, GLG1, GLO1, GLS2, GM2A, GNAI1, GNAO1, GNB3, GNPDA1, GPCPD1, GPHB5, GPR132, GSAP, GSPT1, GSPT2, GSTM3, GTF2H2, GZMA, GZMB, H2BC1, H2BC12, H3C2, H3C6, HADHA, HCN1, HEG1, HES1, HIKESHI, HJURP, HLA-E, HLA-F, HMGA2, HMX1, HNRNPA1, HNRNPH1, HOXA9, HOXB8, HRAS, HSPB8, HTR2B, ID2, IFNAR2, IGF2BP2, IGF2R, IGFBP4, IKBIP, IKZF3, IL11, IL17D, IL1A, IL2RA, IL4R, INCENP, INHBA, IPO8, IQCF5, IRAK1, IRF6, IRX3, ISG15, ITGA4, ITIH3, ITPR3, JCHAIN, JPH1, KBTBD11, KCNG1, KCNIP1, KCNK7, KCTD12, KDELR3, KDM5A, KITLG, KLF6, KLF9, KLHDC3, KLHL18, KMT5C, KNG1, KRT20, KRTAP4-1, L3MBTL1, L3MBTL2, LAPTM5, LAS1L, LCAT, LCP2, LEF1, LIG1, LIPE, LMO3, LPIN3, LRIG1, LRP1, LRRC8A, LSM14A, LST1, MAGEB16, MANSC1, MAP3K1, MAPK6, MAPK9, MAPT, MARCO, MBL2, MCAM, MCC, MCM2, MEIS1, MESP1, MGST2, MIEN1, MKI67, MOGS, MPDU1, MPP1, MRPL28, MRPL37, MRPS33, MRPS7, MSX1, MT1F, MT1HL1, MT4, MTMR9, MUC17, MUC6, MX2, MYO19, MZT1, N4BP1, NAP1L3, NAPRT, NCAM1, NCAPD2, NCAPG2, NCKIPSD, NDUFAF8, NDUFB5, NDUFC2, NDUFS4, NDUFV1, NEK2, NFKB1, NID1, NIT1, NNMT, NOCT, NOL4L, NOMO1, NOP56, NR0B2, NR1H2, NR4A2, NREP, NRP2, NT5DC3, NUDT15, NUP107, NUP50, NUP85, NUP98, NUPR1, OAZ1, OBSL1, ODC1, OGG1, OLR1, ONECUT2, OPRK1, OR6F1, OR7C1, OR8B8, ORC1, ORMDL2, OVOL2, OXA1L, P2RY6, P4HA2, PAICS, PAK6, PARP12, PCBP1, PCF11, PCNT, PDK1, PDK4, PECAM1, PFKFB1, PFN1, PHF8, PHGDH, PI4K2A, PIGG, PIGS, PIK3R2, PIK3R3, PIK3R5, PIN1, PLAAT3, PLAG1, PLAGL2, PLAU, PLCB2, PLCB3, PLCD1, PLEKHF2, PLG, PLIN3, PNP, PNRC1, POLR2J, POLR3G, POLR3H, PON2, POU3F4, PPARD, PPAT, PPIL1, PPM1H, PPP1R14A, PPP1R16B, PPP1R9A, PPP2R5C, PPP2R5D, PPP3CA, PPP4C, PPP4R2, PPY, PRC1, PRDX2, PRKACB, PRKAG2, PRKCA, PRKD3, PROM1, PROX1, PRPF38A, PRSS58, PSMA4, PSMA5, PSMB3, PSMB4, PSMD4, PSMD8, PSME2, PSPH, PTGER3, PTGR2, PTK2, PTPN4, PTPRJ, PTPRS, RAB11A, RAB11FIP1, RAB3B, RAB42, RAC2, RACGAP1, RAD54L, RANGAP1, RAPGEF2, RASL11B, RBL1, RBM33, RBM5, RCBTB2, RET, RFC5, RFTN1, RGCC, RGMB, RGS2, RHOD, RIPK1, RMND5B, RNASEL, ROCK1, ROR2, RORC, RPA1, RPL11, RPS17, RPS19, RPS20, RRM2, RUVBL1, RXFP3, RYBP, S100A8, SAMD9, SAT1, SBK1, SCD, SCLT1, SDC2, SEC16A, SELENBP1, SELENOP, SEMA3F, SEPHS2, SERINC5, SERPING1, SF3B2, SFI1, SFN, SFXN3, SGK3, SGO2, SGSH, SH3GL3, SHC1, SHROOM3, SIKE1, SIPA1L2, SLC12A4, SLC1A4, SLC23A2, SLC24A3, SLC29A1, SLC38A10, SLC4A2, SLC66A3, SLC7A5, SLC7A8, SLC9A6, SLPI, SNRNP70, SNRPB, SNRPE, SNX3, SOCS1, SOD1, SOD3, SORD, SOX9, SPATA13, SPATA24, SPC25, SPG7, SPHK1, SPIN3, SPP1, SPRY2, SRC, SRP19, SRRM2, SRSF12, SSR1, SSRP1, ST3GAL4, STK17B, STK39, STON1, STYK1, SULT1A1, SUN1, SUSD4, SYNC, SYNE3, TAAR5, TACC3, TADA1, TADA3, TALDO1, TANK, TATDN1, TBC1D31, TBC1D9, TCEA1, TCTA, TEKT1, TELO2, TENT4B, TERT, TFAP4, TFRC, TIMM17A, TK1, TMED8, TMEM167B, TMEM184C, TMEM65, TMEM87A, TMX4, TNF, TNFRSF10B, TNFRSF21, TNNC1, TNPO1, TNRC6B, TOM1, TOP2A, TOP2B, TOPBP1, TPD52, TPPP, TRAK1, TRAPPC2, TREM1, TRIB3, TRIP10, TROAP, TRPS1, TSLP, TSPAN8, TSPO, TTC29, TTC7A, TUBA1C, TUBG1, TULP2, TXNIP, TXNRD3, UBAP2L, UGGT1, UIMC1, UNC5B, UPF3A, UQCRB, UQCRC2, UQCRFS1, UROS, UTP3, VAPB, VCAM1, VDR, VEGFD, VGLL4, VWA5A, WAC, WDR26, WHAMM, WNT7B, WNT8B, WRAP73, WWTR1, YIF1A, YME1L1, YWHAG, YWHAZ, ZBTB17, ZBTB7B, ZBTB8A, ZC2HC1A, ZC3H13, ZDHHC17, ZDHHC9, ZEB1, ZFAND6, ZFP91, ZFPM2, ZHX2, ZNF117, ZNF264, ZNF274, ZNF354C, ZNF510, ZNF641, ZNF664, ZSCAN18, ZYX, ZZZ3

Column: ADVS-8-2101458-s013.xlsx-S_Table_8_3_GSE21032-Unnamed_127
Caption: Supporting Table 8.3  Click here for additional data file
Genes (723): ABCA3, ABCB4, ABCC5, ABCE1, ACADM, ACE2, ACER2, ACOT7, ACOX1, ACP5, ACSF2, ACSL1, ACTB, ACTG1, ACTL6A, ACTN4, ADAR, ADAT1, AGL, AGTR2, AHNAK2, AHR, AK3, AKT1S1, ALCAM, AMACR, ANAPC5, ANG, ANK1, ANKRD33B, ANTXR2, ANXA1, AP1M1, AP2A1, APBB2, APMAP, APRT, AQP9, ARAP3, AREL1, ARHGDIA, ARHGEF10, ARID5B, ARK2N, ARMC7, ARMCX3, ARMCX6, ARPC2, ARSF, ART1, ASIP, ATF7IP, ATP5F1D, ATP5PO, AUH, AVPR2, B4GALT1, BAIAP2, BAZ1A, BBC3, BCHE, BCL11B, BCL2, BCL2L2, BDH1, BECN1, BID, BLZF1, BMP2K, BPHL, BRAF, BRD8, BTBD3, BUB1, BUB3, C2, CABP4, CALB1, CAMK1D, CAPN2, CARM1, CAV1, CBL, CBLB, CBS, CCN2, CCNB1, CCNB2, CCNT1, CCT3, CCT4, CD180, CD1E, CD200R1, CD244, CD28, CD2AP, CD4, CD40, CD84, CDC20, CDC42EP3, CDC7, CDCA2, CDH8, CDK2, CDK5R1, CDK6, CDKN2C, CDKN3, CDON, CEBPZ, CENPA, CENPF, CENPK, CENPM, CEP126, CFH, CIART, CLDN9, CLEC4A, CLEC6A, CLEC7A, CNKSR2, CNPPD1, COCH, COL12A1, COMMD5, CORO1B, COX10, COX7A1, CP, CRABP2, CRIPT, CSE1L, CSF3R, CSHL1, CTHRC1, CTPS1, CTSB, CTSC, CTSK, CTSZ, CXCL1, CXCL10, CXCL12, CXCR2, CYC1, CYP1B1, CYP4B1, DAB2, DACH1, DAPK2, DCAF7, DCN, DCTN6, DDAH1, DDIT4, DDX39A, DDX6, DEFB130A, DGKE, DHX16, DIABLO, DIAPH3, DIRAS3, DISP1, DKKL1, DLG5, DLGAP5, DNAAF2, DNAJC2, DND1, DOC2B, DOK5, DONSON, DPYD, DRAP1, DSG2, DUSP11, DYRK4, E2F1, ECHDC3, ECHS1, EDN1, EFEMP2, EFHD1, ELK1, ELOC, ELOVL4, EMG1, ENG, ENO1, EPCAM, EPHA4, EPOR, EPS8, ERAL1, ERBB3, ERFE, ERI2, ESD, ESRP2, ETFB, ETNK1, ETV4, EVI2A, EXOSC1, EXOSC2, F11R, F2RL2, F9, FAH, FAM114A2, FAM178B, FANCD2, FBN1, FBXL8, FBXO31, FBXO42, FBXO5, FERMT2, FGF23, FGF4, FGFR1, FITM2, FLNA, FLT1, FMO3, FMR1, FOS, FOXA2, FOXJ1, FOXL2, FOXO3, FRMD4B, FST, FXR1, FXYD3, GALC, GALE, GATD3, GBE1, GBP3, GGCX, GGT1, GJA4, GK, GLOD4, GLRX, GML, GNA14, GNAI2, GNG3, GPR45, GPRC5B, GPRC5C, GRSF1, GSTA4, GSTM4, GTF2E1, GTF2H1, GTF3C5, GYPA, H2BC9, H3C11, HAMP, HCAR2, HDAC4, HDGF, HELLS, HERC1, HIPK1, HJURP, HMGCS2, HMGN1, HMGN3, HMGXB4, HNRNPL, HOXA10, HOXD4, HPN, HS3ST3B1, HSP90AA1, HSP90AB1, HSPA14, HSPA4L, HSPE1, HYAL2, IDH3A, IDUA, IFI6, IFIT3, IFNGR1, IFRD1, IFT20, IGF1, IGF1R, IGFBP5, IL17RA, IL22RA1, IMP4, INHBB, INHBE, INSIG1, IRAK2, IREB2, ISCA1, ISYNA1, ITGA3, ITGB2, ITGB5, ITIH4, ITM2B, ITPKB, ITPKC, JAG1, JRK, JUND, KCNA1, KCTD5, KIF11, KIF14, KIF20B, KIF22, KIF23, KIF3C, KIF5C, KIFAP3, KLHL22, KLK10, KLRC3, KNTC1, KPNA5, KPNB1, KRCC1, KRT13, KRT7, KRTAP5-2, LAMA5, LAX1, LGALS9, LGMN, LGR5, LITAF, LMNA, LOC728392, LPIN1, LST1, LYN, LYPD1, MAD2L1, MAGEA4, MAGI2, MALT1, MAOA, MAP1LC3A, MAPK10, MAPK8IP1, MAPRE2, MARK1, MARK4, MAZ, MCM2, MCUB, MEAK7, MECP2, MED6, MELK, MFAP4, MIA2, MICA, MINPP1, MKLN1, MKNK1, MKNK2, MMP13, MNAT1, MOGAT2, MRPL20, MRPL42, MRPS27, MSI2, MT2A, MTAP, MTERF1, MTMR4, MUC13, MUC7, MVK, MYCN, MYO10, NACC2, NAP1L1, NAPSA, NARF, NCK1, NCOA3, NDUFA5, NDUFB2, NDUFB7, NDUFS1, NDUFV3, NECAP1, NECTIN1, NEIL3, NES, NFIX, NHLH1, NIBAN2, NLN, NMI, NMNAT2, NOL6, NOTCH2, NOTCH3, NOTCH4, NPFFR1, NPIPB3, NPM1, NPNT, NR1D2, NR2F2, NR4A1, NRSN1, NTRK2, NUAK1, NUCLEOLIN, NUP214, OCLN, OGFR, OLFML2B, ONECUT3, OPRM1, OR10A3, OR2M5, OR51B5, OR9Q2, OSTF1, P2RY11, PAFAH2, PANK3, PARG, PARP10, PARP12, PBRM1, PC, PCBD1, PCGF3, PCYT1B, PDE1C, PDE4B, PDK3, PDPN, PDS5B, PDYN, PEF1, PELI1, PEX7, PFDN2, PFKFB2, PFN1, PHACTR1, PHKA2, PI4K2B, PICK1, PIERCE1, PIK3C2B, PIK3R1, PILRA, PIR, PKNOX1, PLA2G7, PLAAT4, PLCB3, PLCB4, PLCG2, PLEC, PLEK, PLSCR1, PMAIP1, PMEPA1, PNN, POLQ, POLR2J3, POMZP3, PPARG, PPIL1, PPP1R3D, PPP1R7, PPP2CB, PRC1, PREX2, PRKAA2, PRKAB2, PRKACA, PRKACB, PRKD3, PRPF31, PRRX1, PSAT1, PSEN1, PSG11, PSMA1, PSMA5, PSMB4, PSMB5, PSMB8, PSMB9, PSMD5, PSMD6, PSMD7, PSMD9, PTGS2, PTPRCAP, PTPRO, PYGB, PYGL, PYM1, QDPR, QKI, RAB38, RAD23A, RAD23B, RAF1, RB1, RBM34, REEP3, RFX1, RFX7, RFXANK, RGS2, RHBDF2, RHBDL3, RHOBTB3, RIMS1, RIOX1, RLF, RNASE1, RNF11, RNF139, RNF213, RNF4, RNH1, RPL32, RPL36A, RPS18, RPS2, RPS20, RPS27A, RPS6KA4, RRAS, RRM1, RSAD2, RSPH3, RUNDC3A, RUNX2, RUVBL1, RYBP, S100A11, S100A8, SARAF, SASH1, SAT1, SBDS, SCARA3, SCG5, SCGB2A2, SEC24D, SELENOO, SELENOW, SEMA4B, SENP8, SERINC3, SERINC5, SERPINB2, SERPINI1, SERTAD2, SESTD1, SF3B2, SFMBT1, SFRP2, SFT2D3, SH3GL2, SH3RF2, SIAH2, SIL1, SLAMF7, SLC12A5, SLC12A8, SLC1A1, SLC1A4, SLC22A23, SLC24A2, SLC24A3, SLC25A1, SLC25A12, SLC26A2, SLC26A6, SLC27A2, SLC2A5, SLC37A4, SLC38A10, SLC39A14, SLC41A2, SLC52A2, SLC9A8, SLITRK4, SMC2, SMCO3, SMCO4, SMURF2, SNAPC4, SNRPA, SNTA1, SORBS1, SOX8, SPACA7, SPARCL1, SPDL1, SPEG, SPG21, SPIN1, SPMIP4, SRPK1, SRSF1, SRSF5, SSX2IP, ST13, ST6GAL1, ST8SIA4, STIL, STIP1, STOM, SUCLG1, SUGP2, SULF1, SULT1A3, SUPT4H1, SUZ12, SVIL, SYNCRIP, TAAR2, TACC3, TAF9B, TALDO1, TAOK1, TBK1, TBL1XR1, TCEAL9, TCF3, TCF7, TCN1, TESK2, TFRC, TGFB1I1, TGFBR2, THRSP, TIMM10B, TIPARP, TIPE2, TLL1, TMCC1, TMED2, TMEM109, TMEM132E, TMEM201, TMEM256, TMEM39A, TMEM41B, TMPO, TNC, TNFRSF12A, TNFRSF1A, TNFRSF21, TNFSF11, TOB1, TPBG, TPD52, TPM2, TRIB2, TSC22D2, TSPO, TSPYL4, TUBA4A, TXN, UBA2, UBA52, UBB, UBE2G1, UBE2N, UBE4B, ULK1, UQCC5, UQCRC2, UROS, VAMP8, VAV3, VDAC1, VDAC3, VEGFC, VPS37A, VSIG4, VWA5A, VWF, WARS1, WDR3, WDR83OS, WDR86, WNK1, WSB1, ZBED6, ZBTB10, ZFAND5, ZFP42, ZFY, ZFYVE27, ZMPSTE24, ZNF142, ZNF165, ZNF8, ZNF831, ZSCAN12

Column: ADVS-8-2101458-s013.xlsx-S_Table_8_3_GSE21032-Unnamed_128
Caption: Supporting Table 8.3  Click here for additional data file
Genes (714): AAAS, ABCE1, ABLIM1, ACAT2, ACKR5, ACSBG1, ACSL6, ACTA2, ACVR1B, ADAMTSL4, ADGRL2, ADM, ADNP2, ADTRP, AFF4, AKAP13, ALAS2, ALDH5A1, ALDH7A1, ALG3, AMD1, ANAPC7, ANGPTL2, ANK3, ANXA3, APOBEC2, APOC1, APOM, AQP3, ARFIP2, ARHGAP36, ARHGAP5, ARHGAP6, ARHGEF12, ARHGEF18, ARID2, ARID3B, ARL6IP6, ASGR1, ASPSCR1, ATOSB, ATP5F1C, ATP6V0D1, ATP6V1F, ATP8A1, ATXN2, ATXN7L1, AVPR1B, B4GALT4, BAMBI, BASP1, BAX, BCKDHB, BCL10, BDH1, BHLHA15, BLNK, BLVRB, BMP1, BMP7, BNIP2, BOP1, C2orf69, CACNA1I, CACNG3, CALR, CAMSAP2, CAPN2, CAPZB, CASP8AP2, CAVIN1, CBL, CBX5, CCDC59, CCK, CCL2, CCNB2, CCT3, CCT8, CD163, CD200, CD24, CD247, CD2AP, CD44, CD46, CD69, CD9, CDC123, CDC23, CDC34, CDC42, CDC42EP3, CDC45, CDC6, CDC7, CDH1, CDK1, CDK17, CDKN1C, CDO1, CDS1, CEBPB, CENPQ, CENPW, CEP350, CFAP91, CFB, CHCHD3, CHEK2, CHI3L2, CHML, CHRNA7, CIAO1, CISH, CIT, CLCA2, CLCN4, CLDN1, CLEC4E, CLMP, CLN6, CLSTN3, CLU, CNIH1, COL13A1, COL1A1, COL3A1, COL6A3, COLEC12, COQ7, COQ9, COX19, CPNE8, CPT1A, CRAT, CRLF1, CRTC3, CSF1R, CSNK1D, CST7, CTNNA1, CUX1, CX3CR1, CXCL13, CXCL6, CXCR2, CYP26B1, CYP27B1, DAZAP1, DCK, DDB2, DDX21, DEGS1, DEK, DENND2D, DENND4A, DEPDC1, DKK3, DOHH, DOK6, DOP1B, DPF2, DPM1, DPP4, DRC3, DTYMK, DUSP6, DUT, DYNC1LI2, DZIP3, E2F1, ECM2, ECPAS, ECT2, EDA, EED, EEF1A2, EHF, EHHADH, EIF1, EIF3G, EIF4A3, EIF4B, EIF4E2, ELF4, ELMO1, ELN, EML2, EMP1, EMP3, ENG, ENO1, ENO2, ENSA, EPB41L3, EPS15, ERCC2, ERCC6L, ETS2, EVL, EXO1, FABP4, FAM162A, FAM167A, FANCF, FANCI, FAP, FAT2, FBLN1, FBXO2, FCHO1, FCN1, FGF13, FGF5, FGFR3, FGFR4, FGGY, FNDC3B, FOSL1, FOXD4, FRMPD4, FRY, FSTL1, FTO, FUCA1, FUCA2, G6PC2, GABARAPL1, GABRD, GALE, GALNT12, GALR2, GCKR, GDAP1, GGH, GGT1, GH1, GHRL, GJA1, GLDC, GLP2R, GLUL, GMPR, GNAI3, GNAS, GNG13, GNG4, GOLPH3, GON4L, GPC3, GPR137B, GPR160, GPRASP1, GREM1, GRIP2, GSDMA, GSE1, GTF3C4, GTSE1, GYPC, H2AC4, H2BC11, H2BC12, H2BC17, H3C8, H4C13, H4C8, HAUS6, HBZ, HCRT, HDC, HDLBP, HEG1, HELZ2, HERC5, HERPUD1, HEY1, HGD, HIP1R, HK2, HK3, HLA-DRA, HMGB3, HNF4A, HNMT, HOXA9, HOXB3, HPGDS, HPS1, HSPA1A, HSPH1, ICAM1, ICMT, ID2, IDE, IFI16, IFI44, IFIT2, IFNG, IFRD1, IFTAP, IGF1, IGFBP2, IL11, IL11RA, IL12RB2, IL17RB, IL20RA, IL21R, IL6R, INHBA, INSIG2, INSR, INSYN2B, INTS6, IPO5, IQGAP1, IRAG2, IRF1, IRF4, IRF6, IRX3, ISOC1, ITGB1BP1, ITGB2, ITIH5, KANK3, KAT2A, KAT6B, KAT7, KBTBD8, KCNA2, KCTD11, KHSRP, KIF14, KIF22, KIF4A, KLF10, KLF6, KLF9, KLHDC10, KLHDC8A, KLHL2, KLHL20, KLK13, KLK6, KPNB1, KRT6A, KRT7, KRT8, KRTAP4-3, LACC1, LARP4B, LBH, LBP, LDAF1, LDHA, LENG8, LHFPL2, LILRA2, LIMCH1, LITAF, LMNB1, LONP2, LPP, LRP5, LRP8, LRRC14, LRRC59, LRRK1, LUC7L2, MACIR, MAD2L1, MAP1A, MAP1LC3B, MAP2K1, MAP4, MAPKAPK3, MATK, MCF2L, MCM5, MCM6, MCM7, MFAP4, MGAT1, MICALL2, MITF, MLXIP, MMP14, MND1, MOSPD1, MPG, MRGPRE, MRPL20, MRPL33, MRPS18A, MRPS33, MT-CO2, MT2A, MUC8, MYO1B, MYO1E, NAA20, NAGA, NBEAL2, NCK2, NCLN, NDUFB1, NDUFV1, NDUFV2, NEDD8, NEO1, NETO2, NFIA, NFIB, NID1, NLN, NLRP2, NMI, NMNAT1, NMT2, NNT, NOX1, NQO2, NR2F2, NRP1, NSUN6, NTNG1, NUBP2, NUP107, NUP35, OAS2, OGFOD2, OLA1, OR11A1, OR2Y1, OR8D2, ORC4, OSGIN1, OTUD3, P4HA1, PAICS, PALLD, PARP14, PARP8, PAX8, PBK, PCDH12, PCDHB12, PCYT1A, PDLIM4, PDS5B, PDXDC1, PFKFB3, PFKP, PGK2, PHLPP1, PIF1, PIGV, PIK3CG, PIK3R3, PINK1, PIR, PLA2G7, PLAGL2, PLCB4, PLCD1, PLD3, PLP1, PLPP3, PMCH, PNPO, POLB, POLD4, POLG, POLR1A, POP4, PPA1, PPT2, PRDX4, PRKACB, PRKCA, PRLH, PRPF3, PRPF40A, PRR15, PRRC2C, PSMA1, PSMA2, PSMA3, PSMA6, PSMB5, PSMB6, PSMB9, PSMD10, PSMD8, PSTPIP2, PTBP3, PTCH1, PTPN20, PTPN9, PTTG1IP, PXMP2, PXN, QDPR, R3HDM1, RAB17, RAB18, RAB27A, RAB3C, RAC2, RACGAP1, RAD1, RAD18, RAD21, RAMP1, RAMP2, RANBP1, RANBP6, RAP1GAP2, RASA1, RASA4, RBBP4, RBP1, RCAN1, RCAN2, RCHY1, RCSD1, REL, REXO2, RFC4, RFPL3, RGL1, RGS1, RGSL1, RHOG, RNF167, RNF6, RORC, ROS1, RP2, RPL13A, RPL18, RPL6, RPLP2, RPP40, RPS19, RPS21, RRAGC, RRAS2, RRP1B, RRP8, RUNDC3B, RXRB, S100A13, S100A7, SAMD5, SDC3, SEC62, SEMA4G, SEPHS2, SERPINB6, SERPINE1, SERPINF2, SESN2, SET, SF3A1, SF3B6, SH3BGRL2, SH3BP4, SHE, SHPK, SHTN1, SIAH2, SIRT6, SKAP2, SLC16A1, SLC1A4, SLC25A12, SLC25A36, SLC25A40, SLC30A6, SLC37A3, SLC39A6, SLC6A2, SLIT3, SMAP1, SMARCA2, SMARCC1, SMARCD2, SMARCD3, SMC4, SMPD3, SNAI1, SNCAIP, SNRPA1, SNX16, SNX2, SNX9, SON, SOX6, SOX9, SPARC, SPAST, SPATA33, SPCS2, SPINK1, SPINK2, SPRY4, SPTAN1, SRC, ST3GAL5, ST6GALNAC4, ST6GALNAC5, STAG2, STAT3, STK39, STMN1, STMN3, STX16, STX3, SULT1C2, SUPT5H, SUPT6H, SVIL, SYAP1, SYNE4, SYNGR1, TACC2, TAF4, TCEA1, TCF12, TEDC2, TFAM, TGDS, TGFBR2, TGIF1, TGM2, TGM3, TH, THBS4, THEMIS, THOP1, THRA, THUMPD1, TICAM1, TIMM13, TIMM22, TIMP3, TJP1, TLE4, TLL1, TLL2, TMEM40, TMEM45A, TMEM67, TMEM8B, TNFRSF10A, TNFRSF21, TNPO1, TNXB, TOB2, TOMM40, TOP1MT, TP53, TPGS2, TPST1, TRAF2, TRIM34, TRIM36, TRMT10B, TRMT6, TSC1, TSSC4, TTC39B, TUBA1C, TXNDC17, TXNL4A, TYR, UBAC1, UBE2D1, UBE3A, UBFD1, UBL3, UBN1, UCP2, UGGT1, UNC93B1, UQCRC1, USP44, USP9X, USPL1, VDR, VGLL4, VRK1, VXN, WDR73, WIPF1, WNT3A, WNT4, WNT8A, XYLB, YWHAZ, ZDHHC11, ZDHHC17, ZNF195, ZNF211, ZNF250, ZNF317, ZNF35, ZNF410, ZNF608, ZSWIM1
